Source: Rummagene, which extracts columns of genes from supplementary tables. Genes are given as human symbols even where the study used another organism, and not in the table's order.

Genes (10): FGF23, PER3, AP3B1, PRMT8, EML1, MROH6, TRAPPC9, PDIK1L, TNFRSF9, ZNF683
Column: genes-16-01370.nxml-Table_2-Gene_ID

Paper: PMC12651985
